Paper: PMC8266391
Source: Rummagene, which extracts columns of genes from supplementary tables. Genes are given as human symbols even where the study used another organism, and not in the table's order.

Column: elife-64212-supp1.xlsx-Supplementary_File_1e-Unnamed_5
Caption: reported to be directly regulated by MGA-PRC1.6 in ES and germline cells (Figure 2A, **Supplementary file 1a**)  RNA-Seq , ChIP-Seq and Cut & Run data used in this study.(a) Kras tumor RNA-Seq data. (b) KP cell line RNA-Seq data. (c) KP cell line ChIP-Seq called peaks. (d) A549 CUT and RUN peaks called. (e) Human colon organoid RNA-Seq data
Genes (2297): SYK DHRS3 TELO2 HAS2 TMEM11 DUOX2 KLRG2 H2BC5 KRT8 MUC4 SNCA EVL MARS2 PADI1 TIGD3 PARVB MEI1 HYLS1 KRT23 KLHL24 TNFRSF10C FZD2 OSGEP SQLE DLL3 CMTM7 SOX7 HDAC9 KRT13 PRICKLE1 ARHGAP22 KCNE3 MYO7B RCN1 GNAZ SMKR1 LHX6 PFAS TMPRSS13 SERPINA3 ACCS KLF10 PTP4A3 VSNL1 SBDS TMEM117 UNG EGR1 RPS6KA5 MECOM CASD1 ARHGAP23 TLE1 GRAMD1B YBX3 PELO ACTB PDE8B CSGALNACT2 SEC14L6 SLCO4A1 TCN1 MSANTD2 TUBA1C SERTAD4 NBPF8 CAST VAPA NALF2 AXL C1QL2 ITPRIPL2 UBE2Q2 DMD SH2D2A WTAP MITF PPP1R14D TSC22D1 ZFR2 TNFRSF6B CA8 NINJ2 GADD45A IL2RG ARL2BP WDR4 LSS FOXE1 NME5 KDELR3 AQP3 PTP4A1 SFXN2 RNF144A COL7A1 ADAM32 ITGBL1 PXYLP1 SHCBP1L PPP1R3G ADAMTS14 RNASE6 NCS1 DSCC1 GCNT3 BCAS4 GRHL3 ADAMTSL4 FUT6 ARNT2 CBS IYD GPR161 PPP3CC EVC2 LOXL1 FRK DRAXIN EEF1A2 SCFD2 BARX1 DUSP10 GOLGA8A GATM PLA2G4C IHH FTL UGCG TGM2 CCL2 ZNF883 RADIL CYTH4 CPE PKDCC SESN1 SOX8 LIG1 CERS4 CENPV INA SLC26A9 GABARAPL2 NPM2 ZFP62 APOBEC1 POLE2 CTDSP1 CIDEC VIM GPR63 LRP10 GRHL1 SMPDL3A PDHX MAFG HOXD3 SPIRE1 SRCAP RNF212 DNAJB9 OBSCN AADAT PHLDB1 ANKRD37 IGFL2 SYT1 CTF1 SPATA6 FOLR1 ECRG4 CCDC78 CXCL1 GALNT5 SCD NR0B1 GASK1B CCDC8 POMGNT2 SLC8A3 PDK4 SIDT1 MYNN DUSP8 TNF ARHGEF3 ICAM4 TRHDE LDHD ZNF415 CKB ZNF112 ZNF180 PDZK1IP1 WWOX SIRPA PRTFDC1 CRABP1 SDSL THSD1 CALCA FLCN DNAJC22 ALDH3B2 TNFRSF19 GRAMD1C MISP SERPINH1 SAMD13 GSPT2 TVP23B MIMS2 TGFB3 PLBD1 ITGA1 NT5DC2 GPRC5C CCDC152 ATAD1 TRAPPC2B CHST4 TBXAS1 TDRD7 NEFL SLC28A2 TNNC2 RARRES1 MMP1 SPACA6 LEFTY1 ZC2HC1A LPAR5 STX1A HRH1 EMID1 HOPX KHDC1 DBN1 SOBP CAND2 PCDHA4 CLDN12 CLGN FBLN5 BROX CDIP1 MAP3K15 ODAM NUAK2 CYP1A1 PROB1 CHGB TMEM121 PTGER1 TOB1 LBH TPM1 AKR1C3 HEYL STRN3 GGNBP2 LRRC61 HSPA2 CTSC BIN1 FGD3 ZNF423 COPB2 ABI3BP GASK1A FKBP10 ABHD12B PNRC1 CREB5 PER3 RARRES2 ACTR3C RNMT SMAD6 CMTM6 MAP3K5 CLCN4 LDHC DUSP5 NELL1 CPT1C NINL FERMT2 VAX2 RPUSD1 TCF15 TAFA5 ID2 RBP4 HLA-G IFRD1 TFF1 LDOC1 PARP12 UNC93A PKD1L2 IGF2BP3 PLCL2 GIMAP2 DDN H3C10 FAM20C ZNF732 TRPS1 GDPD1 PLLP IQSEC2 LRRC34 SERPINE1 TSC22D3 UBAC2 TERF2IP CLSPN KCNK1 GAPDH SERINC1 LY6E PPP1R21 PIM3 ME1 PDE4A SYN2 AGMAT PISD YIPF2 LRFN4 ST8SIA6 DAPK2 NCK1 DYNLT2 CALHM6 RNF149 PKD2 LHFPL6 RASL11B CLIC6 HSD17B13 RTN4R EPSTI1 RNASEH2A GALNT3 BCL6 PBX1 TMPRSS5 KCTD12 EIF2B2 EID3 GNG7 C19orf81 TGFB1I1 MID1IP1 ADGRG5 WDHD1 HNRNPM NPW C17orf100 RNF13 SEMA6C LRG1 CDX2 PORCN UHRF1 MPV17L SLC6A3 HBQ1 TRO ADD2 GEMIN4 GRB14 GNA15 CAPS2 CHEK1 SHISA8 ZNF620 ARPC4 IFT56 TLX2 SOAT1 KASH5 SLC27A3 DEFB1 SMIM24 KRTAP2-3 ANKRD6 MAGEH1 ARSJ P3H3 BEAN1 HMGB3 TMC4 STYX YIPF1 WNT3 TLE6 BICC1 ZNF835 SAMD5 MAN1C1 MFRP COL9A3 TRAF2 RPGRIP1L PEX13 CPS1 MGLL RNASEH2B B3GALT6 U2AF1L4 KLHL22 STYK1 RELB CFAP96 PAFAH1B3 BNIP5 HAUS3 VNN1 DDRGK1 ZNF600 CILP2 CDH17 BRME1 RCAN2 CR2 JKAMP TIMP3 BRCA1 MED8 CSNK2A1 PGF RFLNA TIMELESS NUPR2 PPARG ZDHHC14 C3orf70 BDKRB1 TC2N LURAP1L NBEA RGS10 CFB CD55 HSD17B6 TUBB DYDC2 SH3GL2 MIDEAS PRSS33 SLC15A4 CTXN1 LRFN1 TMEM123 SNCG GINS2 MMEL1 MAP10 CITED2 RIBC2 EIF4A2 CTSB SLC7A8 CAVIN1 NAMPT NTRK2 RUNDC3A GPR65 IL15RA DAGLA TBX3 TPM2 SAA1 APOD GLYATL1 BCL2L15 ARL5B H2AC7 CEPT1 CEP41 ARL4C SFRP5 FMOD RYR1 SAA2 KLHL35 YWHAB APOC1 DENND5B CAVIN3 AOC2 POLR3D ADAMTS7 LMCD1 SLC6A6 IRF8 SEC13 GPRIN3 SLC7A4 PARD6B ISX CERS1 VTCN1 SLC50A1 PRSS36 CDCA7L MUC5AC STON2 MECP2 ELAPOR2 MT-ND6 HIF3A KBTBD12 CNTLN ARRDC4 RAB37 PCDHA6 BTC MRNIP KYAT1 P2RX5 WNK4 THSD8 FXR1 KLK7 FXYD6-FXYD2 CCL24 NDNF ADORA2B NEXMIF MYBL2 PTCHD4 AOPEP CFAP45 WDR45B ACOT4 C5orf46 DPP4 BEX1 SLC16A4 CFAP92 UNC5A CCND2 THEMIS2 TRPM5 PCDHA10 HK2 RPP25 HLA-DMA LANCL3 KCND1 IKBKE SYT9 MCAM LRRC31 GPR143 SQSTM1 ERICH2 ATP6V0A4 TMEM108 ZNF670 TUBAL3 ZFP28 RASL10B PKMYT1 TRIP6 PLPP5 TIMP4 COMMD4 STBD1 CHAF1B GNG4 FEZ1 LRRC49 TXNIP SVOPL ARHGAP6 PALM3 COPB1 IQCJ-SCHIP1 PYDC1 AP3B2 COQ8A STEAP2 TMCO4 CD82 TMEM167B ITM2B DDX28 HOXB6 ETFBKMT MCM10 RTN4RL1 CTSA LYRM2 ADGRF4 ZNF497 CPA4 AKT3 STK3 ELL3 ITGA10 COCH LTB4R2 MEIS3 SLC43A1 MEX3A PPP1R36 TRIL DNAJC9 MAP3K8 ANKRD36 RLN2 TMEM255B TMEM182 MARVELD1 DNAAF9 FBXO41 CYP1B1 UBE2H SLC39A7 CAMK1D SORBS3 MTG1 LGR6 KLHL2 GPX2 NCAM1 MYH10 SELENOM GPRC5B MT-ND1 ID4 PDE4D CNTNAP3 GPRASP1 SCHIP1 STK32B CLDN2 DDAH2 AKR1C2 ZCWPW1 C3 BAMBI GOLT1B SYCP3 TCF7 H2BC26 ANKDD1A EBF4 ATP1B1 CDX1 MGP MPZL3 ANXA1 TBC1D10A LIPT2 C17orf113 ADGRV1 OTULINL TYRO3 SAT2 LRP12 SLC35A2 SRSF3 RASL10A APOL4 MVB12B ZFP82 SZT2 E2F1 ZNF594 DHX9 AIF1L HNRNPA1L2 ZCCHC18 STAB1 PLEKHA1 RETSAT SERP1 TSPAN5 BAG4 PTGES MLF1 MXD1 SRSF1 SLC29A3 NOX1 N4BP2 SCIN PDZRN3 ATP6V1E2 TMEM39A MKI67 CDC7 NES SLC38A5 HIF1A FGFBP1 FRMD3 HOXB3 ZSWIM5 ANKLE1 CLU APBB1 NRIP3 P4HA1 HMCN2 SP100 CAPN8 USP44 SIRT6 FABP5 IFT20 ASPH LTB4R PCDHA5 FPGS TTPAL FAAP100 WNT11 IL36R PRIM1 DRAM1 L1TD1 GBE1 PNPLA8 CCN2 ZBTB8B MKRN2OS MCM3 GPSM3 ZFP36L2 FANCE SLC43A2 SMO PNMA2 PCDHA3 FDFT1 FOSL1 FAM43B GUCY1B1 RAI2 OSR1 UAP1 EFCAB13 GABRP HOXD1 CREG1 ESCO2 LPL MAP1LC3B2 EVC ETNK1 KRABD3 LAPTM4A MISFA PXMP2 NXPE3 ALAD NFKBIZ HSPA6 SRPK3 PIGC DPYSL3 CCDC169-SOHLH2 H2AC6 RAB31 FAAH2 FN1 DISP2 SLC39A8 DHFR NIBAN1 FAM149A TTLL11 SYCP2 LGI2 HPGD DHRS13 SLC20A1 NUAK1 TRIQK AKAP7 AEBP1 VGLL1 GREB1 SLC29A1 GP1BB POMC NHERF4 PLS3 NRGN SPINK4 TMEM141 DNAJC25 FAM171B ABHD4 FIBCD1 FOXK1 ZFP37 TFAP2C HNRNPAB ZNF354C NCOA5 TMEM200B RELL2 UBE2D4 MAOA MLPH DBNL UBE2W B3GALNT1 TRIM44 ERLIN2 ZNF677 RHOC TM6SF1 ZNF708 PDZD4 RBM45 CENPVL3 GBGT1 ZNF572 CLK1 CHPT1 NGFR DEPTOR LRRN4 CAMK2B ACSS1 CD200 OSCAR PAGR1 SSR3 CD70 PKN3 ACTBL2 ZWINT EFCC1 JPH1 TMEM238L TBL2 SLC5A1 MTCL2 COG5 ATG9B HS3ST2 ALOX12B EMILIN2 RGS11 TFG WIPF3 PRKCQ NT5M TLN2 PGBD1 EMB SP5 GSDME CELSR1 ZNF30 CEBPA HMX2 THAP1 GPR3 C6orf47 ZNF367 GBP2 PCLO SAR1A LTBP3 FOS NECTIN1 LGR5 PCDH7 ERAP1 CPNE2 SERPINA5 CFTR RBM3 LFNG LPCAT4 MAP1LC3B ZNF311 MT1E STC1 KDELR2 GPATCH4 GALNT16 DLK2 ECM1 POU3F1 MFAP2 NFKB2 MT1G PLEKHS1 PDE10A TMC5 PRKACB TMEM158 VCPKMT PCDHA9 TMSB4Y ASF1B BHLHE40 P3H4 ARRB2 STEAP3 ST3GAL5 EPB41L4A SLC1A1 MPP2 POR LCN2 ZEB1 LINGO1 DMC1 VAMP4 SPTBN5 COL13A1 CCDC171 KLK3 BRSK2 TMEM176B TDRD5 ARHGDIB TENM4 MOGAT3 TPK1 RIOX1 SYNPR PREX1 PDE7A ZNF850 APCDD1 SSR1 KLK8 JUND CLCF1 ACBD3 ZNF268 PCDHA7 SHTN1 SEMA5A EIF1 ST6GALNAC5 MT1X IKZF3 EXTL2 PTMS SRSF2 PTPN1 APC VAT1 CDKN1A HMGCS2 HPS3 SLC6A8 CLPB CDC25A HELLS YPEL2 TERT ABCB10 RLBP1 ROR2 ZNF143 SCARF2 ZFP3 MAGEF1 PLAT FKBP5 EDN2 IDI1 BAG2 MACROH2A2 SYT13 TOM1 RAPGEF3 FAM131B DGKB CDC45 GJB6 IFIT1 ISCU TMEM98 GBP1 GCNT1 KCMF1 PTPRJ CGREF1 APBA2 QSOX1 C1QTNF5 KLHL42 GFPT2 TNFRSF10A ATP8A1 CD58 ROBO3 G0S2 SH2D3C UIMC1 IFITM1 KRT12 OTUD7A DRAM2 VIL1 CHMP4C SEC31A CA5B KIRREL2 SHISA4 ZNF33B DNAH9 NCR3LG1 RUSC2 NASP CAPS ARFGAP3 ERFE CIART H2BC12 ALOX5 SLC2A1 SLPI LRRC26 COXFA4L3 FAM47E-STBD1 IGFBP1 HLA-DOB CHST6 AIFM3 PCNP SLC19A3 QRFPR SNAPC1 SLC8A2 ALDOA BRCC3 RETREG1 PGGHG SOWAHA PGM2L1 TMED3 SPTY2D1 GPER1 PRRT2 TUBB2B RSRC2 XKR9 RHOBTB1 PLK2 FAM149B1 EMP1 HNRNPD RIPK2 ADORA1 CRIP2 MYO3A NPL NTPCR LYZ PARD6G CDT1 TRIM9 IFNGR1 TMEM38B PRMT6 SMARCD3 TBC1D9 VPS36 ZNF382 ZNF547 CD40 FAS FXYD6 XAF1 RUBCNL TMEM52 BBC3 MYO7A UBE2B RFXAP TRAM1L1 FAM184A CYP4X1 AKR1C1 CA1 PROCR NTN4 ROR1 DLL4 PGAP1 TKT SPOPL ZBTB8A MT-CO2 ZNF107 KCTD15 MT-ND4 PHOSPHO2 ACVR1C DDO NIPSNAP3B PAPLN FRMD6 EGR2 HSD3B7 KALRN NANOS1 SAR1B RAD54L NCAPH CCNI2 ZNF582 FBLN7 TCF19 NRBF2 SFTA2 OGDHL DEAF1 JOSD2 ADCY3 AUH MPDZ APLP1 PLAC8 VPS13D RBL1 SLC30A3 AMN1 WNT8B GPX7 BMP1 MFSD6L SRPX MIS12 MAN1A1 GLRB H2BC9 HOXB2 PCDHA11 LYSMD3 L1CAM TRIB2 TIGD2 IGFBPL1 CENPE SRRM3 ACRBP GDF1 NEK4 ZNF512 BNIP3L PCDHA8 MEGF8 PCK2 KLK6 TRANK1 ANKRD36C PRSS8 RAB30 HERPUD1 PLCG2 DNAJC6 CCDC136 MXRA8 BNIP2 CASTOR1 FOXRED2 TMEM167A C2 SLC1A4 TTC12 IFT52 PLAU TGFBI SAT1 TFF3 ZNF90 PLAAT3 PRDM5 CHMP6 FOXK2 NID2 BCO1 EFCAB10 NECTIN4 UTS2 SEMA3A BEST4 KRT6B GAS7 RAD51 LONRF3 LIMD2 PIP4P2 POFUT2 DPYD GNA13 OTX1 INPP1 NR1H3 TREH SLC16A9 CIMIP2C LYPD3 ESAM SCAMP5 CHST2 PTEN SSTR1 ACOT1 PPP1R2 LOXL4 NLRP2 PHF2 DDA1 CGAS LDLRAD4 MEST SYNGR2 GPC3 BLM P2RX7 CPQ AMIGO3 GORASP2 HOXA1 STOX1 FBXO15 CDKN2A RNASEK ALDH1B1 UROS MDK ARHGAP11A AKR7A3 GAN CP EPHX3 SYTL2 UPK3B GGT1 HENMT1 HS6ST2 IRF6 LBX2 JHY LTB ZFP69 PCDHA1 ADRA2C MAP1B DNAJA4 BCL3 PDE6B SHB KISS1 SLIT3 TCP11L2 PADI3 SOSTDC1 HAL ZNF605 CBX5 TMEM40 RBM44 CPXM1 NFE2 NTF3 MUC12 NFIA DENND2D SELENOP FOXA1 MAP6 BCL2L11 VSTM5 ZFAND5 TSPAN7 CCDC80 PPP1R14C BCAS1 NOP9 PSTPIP2 CDHR2 TIPARP ENTPD1 BDH1 OPHN1 AQP5 ZFP69B ARHGEF9 IGDCC4 SEC62 TSPAN1 PDE3B LIPH TMEM44 SLC68A1 COL6A2 IL20RA NOSTRIN ZG16B HOXA9 GJB5 PNMA8A IFIH1 PIP5K1B RAC2 FAM107B COQ10B M1AP GSN CPPED1 SYBU P4HB TMX4 CXCL14 C5 QPRT CHST10 HPDL P2RY6 GPR108 JMJD6 WDCP GABRA2 EHD3 ITCH EPB41L3 ID1 RTL8B LYPD6 BAIAP2 AFAP1L2 A1BG ADM5 EML5 ZNF525 PCDHA12 TMPRSS3 ACOT2 PLIN1 PNMA6A CCL20 PCMTD2 CTSH SV2A MCM7 LRP3 TOE1 EPHB1 BIRC3 BMP2 LYL1 SAXO5 FES FTCDNL1 DEMA1 LDLRAD1 UBE2E2 ZNF471 TPPP3 CPNE8 CRYZ F5 CCDC144A KCNIP3 TSPYL5 ZNF541 DERL3 S100P NOD2 ID3 H4C5 SLC25A21 SPON2 PLIN3 PXDN HGD AREG MCEE KLF12 KIF1A LMTK1 CEBPD SGSM1 STAG3 IFITM2 STK33 CELSR2 ALDOC POLA2 ZNF467 RNF223 F10 TIGD7 ERO1A C8orf48 HYI RRM2 MOCOS PLEKHB1 SLC14A1 SARDH ZNF546 RUNDC3B H4C9 MESP1 PCLAF PRSS2 PLCB2 ABHD15 EXO1 E2F2 XK HBEGF ASAH1 FAM171A2 SEC14L2 GPC2 MMP7 ZNF287 SULT4A1 ACOX2 CCDC169 CTHRC1 KRT7 ZNF516 PRR19 ADRB1 NR0B2 MAP1S ZNF662 YPEL5 NEFM ELAC1 DNMT3A TAGLN2 HHLA2 TXK SLC31A1 SLC28A3 GAD1 LDLRAP1 FSTL1 SDC2 CPEB1 RAB42 CPM TYW5 ZNF532 KCNS1 ORAI2 ZNF257 EPHX2 HEATR4 MSN KCNG1 MCM6 WDR76 EML1 RECQL4 IL15 GAL3ST4 AGT EXO5 CCL22 PLAUR LY6D UCN VWA5B2 GOLGA5 NKX3-1 GPRIN1 FUOM GSK3B MCM4 ASRGL1 TDP2 GALNT14 KL GPR87 ARHGDIG H2BC15 RPH3AL IER5L NHLRC1 HSD11B2 RNF157 BIRC2 STARD9 TNFSF9 HMGCS1 CEACAM7 NKD2 REEP1 ZNF114 CFAP20DC VAMP5 TSPAN12 MANEAL HES6 TCP10L MAP1A CDH23 ZSCAN18 ACE CYP4F3 RIMBP2 TFR2 FNDC10 H3C4 PMAIP1 PYCARD TUBA1A GINS3 RHOV IL1RAP APLN MLKL PFKFB2 SLC16A14 DDX25 GRAMD2B ITPKA S100A4 PFKFB4 TMEM171 MPZL2 SLC13A5 BSPRY ENPP1 PKP2 ITGB8 MCM2 LRRC8C CD8B KIF26A MMP17 EXOG INSIG1 TMTC2 EIF4E2 CLK3 FBXO43 BMP6 RASIP1 PLCD3 ZNF75A ELAVL2 LEMD1 LYPD5 CCDC88B ATP2A3 FBXO5 PLEKHO1 SAXO4 ELL2 ARMC7 MEGF6 GPR19 GPX1 SPESP1 NUDT13 SCEL CADPS STXBP5 SLC30A1 FAM114A1 SDC3 TNFRSF21 LMAN1 TMEM59L KIAA0319 NRP1 POLD3 FBXO17 ENOX2 IL1B NPAS1 RIMS2 APOL1 OXCT2 CDSN CREG2 MSH2 HLA-DOA SPATC1L TMED2 C20orf96 CIB1 SIAH2 SOD2 FADS2 AS3MT RIPPLY3 POLR3C FAM3C RBM24 U2SURP SLFN13 RAB40B LURAP1 H1-5 KLHL23 BTNL9 FCGBP MKS1 CD74 ST6GALNAC4 FADS1 TNFRSF11B HPCAL4 CNTN3 PTPRM CALD1 IFT70A PPP2R2C SFPQ DPY19L2 TRIM58 SYCE2 MDH1B DACT2 EOGT TNFRSF18 PIK3IP1 USP40 CCDC102A SLC17A5 HTRA1 AGAP2 PLAAT1 MDGA1 CMPK1 SPIN4 VASH2 SRSF11 ZNF772 LCN12 LGALS3BP PCDHA13 NIPSNAP3A RAB24 GADD45B NCBP1 AVEN GABPB2 RAB14 ZNF853 RET COMTD1 AGTR1 PIGM INSC CCNE2 SFT2D3 TMSB15A BPIFB1 TMEM59 EGFL7 NEURL3 MSMO1 OSBPL6 EFR3B TFPI LAMB3 ATP8B2 C19orf38 MAB21L3 PINK1 HSPB8 ZNF232 NOX5 SBK1 FOXA3 SCML1 TNFAIP3 WFS1 H2BC21 OLFM1 B3GNT8 ASCL2 STEAP1 TMEM263 PCDHAC2 CALU EIF4EBP2 MAFF SPOCK2 ABCG1 FOXC2 NIPAL2 TICAM2 SERPINA4 ARAP3 CLEC4A NREP TMC1 PERP ACTG1 LCMT2 COX6B2 HLA-DPB1 BTBD16 PLEKHG4 ACP3 FAR2 PAQR4 GRM4 KCNJ12 DRG1 CYP2W1 VAV3 NSMAF SLC5A8 ATP2A1 TMEM91 SEC14L5 NR1I2 KISS1R HYCC2 PSORS1C1 DOK1 AJM1 TMEM101 CCDC102B PTGS1 SCN5A ALDH3A1 PNCK SH3BGR ARHGEF17 UTP20 TM7SF3 COL17A1 MAJIN ZNF789 HEG1 ARHGEF35 CHST15 FBF1 UTP14A PLXND1 SPINK1 TMEM255A SIGLEC15 GAS2L3 SRPX2 VWCE VAV1 RTN4RL2 DUSP2 FJX1 DUOXA2 OSMR RIC3 CNTNAP2 CNOT10 ARFRP1 KLK10 PARM1 REM2 ZNF239 ERVMER34-1 IL33 ACAP3 LSAMP SAPCD2 PHF19 C1orf216 ANO5 PHACTR3 CREBRF IFI16 VSTM2L DUSP15 TMEM154 CYP2C18 IGFBP3 FAIM LARGE2 OAS1 GRIN2C ARL8B PASK KIF5C FANCG PCDHA2 ZNF667 CENPF SERPINA1 LRRCC1 RGS7 IGFL4 OXCT1 ADGRF1 PTPN20 LARGE1 IFNGR2 DCHS1 FLOT2 DNAJB4 WTIP NRM TUB RORC ZNF229 PPM1L PRPH KCNK15 CLIC3 SH3GL1 KCTD19 KLK12 ODC1 SLC43A3 CCDC28A CDCP1 SLC16A2 CYP24A1 CBX2 KLK1 ZBTB43 CHDH KLHL13 ANKRD36B ICOSLG CORO1A CAB39L HIRIP3 CORO2B PGCKA1 TCF4 CCDC74B RAX PRXL2B CRACR2A IRAK2 TMEM86A CLDN10 MICAL1 PLD3 WNK3 TTC39B CYLD MAPK8IP1 ST6GAL2 ANKDD1B H2AC25 FAM111B GARNL3 ASPHD2 H2BC11 SACK1F MIA2 CALB2 ERP27 MRC2 MMP11 ADTRP RETREG2 P2RY1 TSPEAR VSIG10 GEN1 WWTR1 GRIP1 ZBED2 MFSD2A SEC14L4 SPOCD1 SLC17A4 SLC26A2 MAGOH BRCA2 UCHL1 SLC38A4 CTSF USP15 DNAH11 CPNE7 LTK XKR6 RBP7 TCHH TMEM139 NMNAT2 FGF19 FUT9 SUSD3 THOP1 PIGA NEK3 LRMDA ADORA2A TMEM225B MORC2 SEMA4B C1QTNF1 LIFR RINT1 AP1S2 RRM2B TMPRSS4 MFGE8 MCM5 PTCHD1 CEBPB DKK3 PKIB KNL1 NPTX2 CD44 PTPN22 SLC38A3 RNF144B TET1 NQO1 TBL1Y PTCH1 KYNU HR ATG14 MYO5A IL1RAPL1 CCDC122 NOS3 ZNF124 SCRN3 KLK5 EDA SMAD7 EFNB3 MXI1 DMRT2 OSGIN1 RNASE1 ITPRIPL1 CTPS1 THBS2 REG4 RBM18 MEF2C ZNF496 RAD51D PODXL2 ATRNL1 ZFAND2A RNASE4 SMC1B E2F8 KSR2 PGM1 DTX3 NDRG2 ARHGEF33 GDPD5 PGD FMC1-LUC7L2 DHRS9 AP3M2 IER3IP1 HOXD8 USP13 CAPN1 SULT1C2 IL13RA1 PRSS21 ALDH5A1 USP11 CYP4F12 TNFSF10 ARL14 USP3 CXCR4 AIG1 AMIGO1 C1QL1 SFTPA2 ZNF442 FGF11 GADD45G ELOVL4 SFMBT1 XRCC2 DRC12 GK CCDC180 FBLN2 CBFA2T2 ZNF470 FBLN1 STX10 TFCP2L1 CENPX MAPRE2 GAREM2 TMEM70 C1GALT1C1L HSP90AB1 ZNF611 CDC50A LPAR1 CDKN2C ISL2 TSHZ2 CACNB3 CSPG5 IQGAP2 MEIOB RMI2 HINFP BARX2 ZNF711 GBP4 THBD BEGAIN ST6GALNAC1 FIGNL1 ZC3HAV1L KLF6 ACHE HAAO ORC1 ZNF135 SULT2B1 ADAM8 HOXD9 LUC7L2 FLNC QNG1 TMEM63C ZNF518B FGD6 SCART1 SLC7A7 UCP2 KIFC1 CDH11 PRRC1 FEN1 SIMC1 F8A1 ZNF783 NUP210 PABPC1L ZNF730 CHPF RNF19B ACOT11 ALDH1L1 DMGDH C2orf72 ADCY1 PHLDB2 SYPL1 SPEF2 ZNF660 SMIM10 SCARA3 SEMA6A PGAM2 PRRT3 PTK6 UBC LYN CIDEB ISYNA1 INPP5D SLC17A9 MAP6D1 ZNF22 PLP2 TRIM59 CFAP91 GSDMB ARSB UBTF SEC24D GCDH ZBED3 SLC35D3 POGLUT3 CYP2S1 ZMAT1 SFRP1 FBXO2 GFPT1 CLRN3 BAX FZD9 CLN8 PDE4B F8 TMEM268 MSLN NKPD1 TNNT2 NLGN4Y ZSCAN31 DNAJC3 ZNF302 CABLES2 HSPH1 TRIM36 YIPF5 POU6F1 ZC3H12D COLQ EXOC3L1 GET4 TMEM132B KIF15 FAAH SERINC3 ARC CDA SPMIP1 PROM2 HOXA5 MBD3 SMOC2 PRKDC PHETA2 FGF14 RAB3B HILPDA ZNF682 NETO2 ADIPOR1 RRAD TSPO PITPNC1 PCK1 SHOC1 SYT12 EIF4EBP1 PRDM16 TP53 PRDM1 MAPK12 HOMER2 APOBEC3C NEMP2 ZNF347 SEMA5B CLDND2 DEPP1 PIGZ TRIM45 UPK2 RBM41 GNB4 MYRIP METAP1D ITGA2B GPI PPBP VASH1 IMPA2 F11R TSPAN4 SNN THAP12 CYP27B1 GALNT7 GPR27 SPDYE3 SH3GLB1 EPOP NLN ZNF559 PALM2AKAP2 DMTN NIPA1 CD59 SAA2-SAA4 PSEN2 ATPSCKMT SLC6A14 ZFP36L1 COL9A2 RUNX3 NR5A2 PGAP4 PMP22 HBP1 CHST3 SPAG6 ISG20 OPLAH SLC22A17 PDXP ACTL10 CDKN2B TRIM23 PFKFB3 STING1 CPVL SMIM10L2B GCK LARP6 ADRA2A EFNA5 PRR18 H2AX B3GALT1 NR3C1 KIT RAB26 LRRTM1 PARD6A ZBED8 MIA CFLAR KLKB1 ANKRD65 ALPK3 ARF4 NFIL3 SLC16A8 COL27A1 APOBEC3H MTMR11 TASOR ZNF813 PER1 SEC24A TGFBR3L PCDHAC1 SLC5A3 VOPP1 SATB2 STK17B PCBP3 ANG PLA2G4A BTG1 RASSF2 NCKAP5 CRLF1 RHBDL1 TBX6 LDAF1 CACNA1I TDRD9 GRB7 ALAS1 GPA33 LIMCH1 H3C6 TLR2 MT-ND4L RNLS AQP7 XYLB CTSE TMEM185B H1-2 SMAD9 MAP4K2 HADHA RASD1 PPM1J SMPDL3B PRSS1 CCK CBFA2T3 NDN STAT5A MAMDC2 GPRIN2 CHKA FAM169A NPTXR FOXQ1 LRRC10B TRIP10 FFAR4 TMEM265 GRIN2D H2BC18 CEACAM1 WWC3 PCSK1N MDM2 RFLNB

Column: elife-64212-fig8-data1.xlsx-Fig8F_Colon_Org_RNASeq_5_gene-Unnamed_0
Caption: MGA has tumor suppressive functions in colorectal cancer.Source data related to Figure 8D,F,G, and H
Genes (5): TDRKH STAG3 NHLRC1 PODXL2 ZCWPW1
